Source: Rummagene, which extracts columns of genes from supplementary tables. Genes are given as human symbols even where the study used another organism, and not in the table's order.

Genes (8): CXCL12, CAT, STC2, CEBPA, TUBA1A, ALDH1A1, CFLAR, SPARCL1
Column: 13018_2021_Article_2578.nxml--Primer; 13018_2021_2578_MOESM4_ESM.xls-Sheet1-Gene_Symbol
Caption: Human OS cell line **1**  Amplified sequences of genes and their primersβ-actinCXCL12CEBPASPARCL1CFLARCATSTC2TUBA1AALDH1A1

Genes (38): TUBA1A, MGP, CD36, STC2, PBK, MYL2, SERPINA3, TUBB1, FABP4, MPO, TF, CEBPA, SPARCL1, FOS, TNFSF10, MX1, ISG20, ALOX5AP, BTG2, ASNS, HBB, SNCA, CDC20, SPP1, GPX3, CXCL12, PECAM1, TUBB3, DCN, CDH2, APOD, CKM, DUSP1, CAT, ALDH1A1, AURKA, MMP9, CFLAR
Column: 13018_2021_2578_MOESM3_ESM.xls-survial_analysis_results-Genes
Caption: Fig. 4. Based on genes in the PPI network, CTD database (26355 genes and 39**1**)  Additional file 3: Table S1. Survival data and results for survival analysis of all feature genes

Paper: PMC8256509
